Paper: PMC2852874
Source: Rummagene, which extracts columns of genes from supplementary tables. Genes are given as human symbols even where the study used another organism, and not in the table's order.

Column: v1.xml-Table_2-PPL
Genes (17): ACVR1B, ACVRL1, CCL3, CCL4L1, CXCL14, CXCR4, IFNAR2, IFNGR2, IL2RB, IL6, IL6ST, NAMPT, PLA2G10, PLA2G2A, SOCS3, TLR2, TNFAIP3

Column: v1.xml-Table_2-IPL
Genes (21): ACVR1B, CCL20, CCL3, CCL3L3, CCL5, CXCL1, CXCL2, IL18RAP, IL1RAP, IL4R, IL6, IRF1, IRF6, NAMPT, PLCXD1, PTGER4, SOCS1, SOCS3, TLR1, TLR2, TNFAIP3

Column: v1.xml-Table_2-APL
Genes (32): C1QA, C1QB, C1QC, C3AR1, C5AR1, CD93, CFB, CFH, CXCL2, CXCR3, F13A1, IFI16, IFI44L, IL10RA, IL2RA, IL7, IL7R, IRF8, PLA1A, PLCE1, PLCG2, PTGES, TBXAS1, TLR1, TLR2, TLR4, TLR5, TLR7, TLR8, TNFSF13, TRAF5, VWF
